Paper: PMC5928158
Gene lists read by software from the paper's tables and supplementary files (Rummagene). Names were converted to human gene symbols, whatever the organism studied; row order is not kept.

Column: fgene-09-00125.nxml--Gene_symbol
Caption: Table **4**  Genes selected for the validation in vitro of the transcriptome map of fibroblasts by Real-Time RT-PCRRCAN1SDC2SERPINF1SOD1POSTNBACE2ACTBADAMTS1ATP5JDHFRDONSONDYRK1AMX1
Genes (13): ACTB, ADAMTS1, ATP5PF, BACE2, DHFR, DONSON, DYRK1A, MX1, POSTN, RCAN1, SDC2, SERPINF1, SOD1

Column: Table_14.DOCX-0-Gene_symbol
Caption: the “Materials and Methods” section. The primer pairs used are listed in Supplementary Table **S14**  Click here for additional data file
Genes (15): ACTB, ADAMTS1, ATP5PF, B2M, BACE2, DHFR, DONSON, DYRK1A, GAPDH, MX1, POSTN, RCAN1, SDC2, SERPINF1, SOD1

Column: Table_10.XLSX-Sheet1-Unnamed_1; Table_10.XLSX-Sheet1-Unnamed_3
Caption: A comparison with previous available studies is shown in Supplementary Table **S10**  Click here for additional data file
Genes (40): ABCG1, ADAMTS1, BACH1, BTG3, C2CD2, CBR1, CBS, CFAP298, COL6A2, CRYZL1, CSTB, DYRK1A, ERG, HMGN1, ITGB2, ITSN1, JAM2, LRRC3, LTN1, MCM3AP, MORC3, MRPL39, NCAM2, PAXBP1, PFKL, PIGP, PRMT2, PTTG1IP, RCAN1, RRP1B, S100B, SAMSN1, SH3BGR, SON, TIAM1, TMEM50B, TRAPPC10, U2AF1, USP16, VPS26C

Column: Table_10.XLSX-Sheet1-Unnamed_6; Table_10.XLSX-Sheet1-Unnamed_8
Caption: A comparison with previous available studies is shown in Supplementary Table **S10**  Click here for additional data file
Genes (20): ACTG1, ALDOC, AUTS2, CACYBP, CNN2, DTYMK, DYNLT3, ENO2, GART, IFNAR1, NQO1, OFD1, PDIA4, PIGP, PLTP, RPL10A, TNFAIP2, TTC3, TUBB2B, VPS26C

Column: Table_10.XLSX-Sheet1-Unnamed_10
Caption: A comparison with previous available studies is shown in Supplementary Table **S10**  Click here for additional data file
Genes (10): ABCG1, ATP5PF, ATP5PO, CBR1, CDC27, CUL3, FTCD, NDUFV3, SMURF2, U2AF1

Column: Table_10.XLSX-Sheet1-Unnamed_13; Table_10.XLSX-Sheet1-Unnamed_15
Caption: A comparison with previous available studies is shown in Supplementary Table **S10**  Click here for additional data file
Genes (44): ADRB2, AGPAT3, APP, C21orf91, CBR1, CFAP298, CFAP410, CYYR1, DYRK1A, EVA1C, GART, GET1, KIF21A, LSS, LTN1, MCM3AP, MIS18A, MRPS6, MX1, MX2, PCNT, PDXK, PFKL, PKNOX1, POFUT2, PRMT2, PSMG1, PTTG1IP, PWP2, RCAN1, RRP1B, RUNX1, RWDD2B, SCAF4, SETD4, SON, SYNJ1, TMEM50B, TMPRSS3, TRAPPC10, U2AF1, USP25, VPS26C, WDR4

Column: Table_9.XLSX-Foglio1-Unnamed_6
Caption: most of the dysregulated genes on Hsa21 reflect the 3:2 expected ratio (Supplementary Table **S9**)  Click here for additional data file
Genes (170): ABCG1, ADAMTS1, ADAMTS5, ADARB1, AGPAT3, AIRE, APP, ATP5PF, ATP5PO, B3GALT5, BACE2, BACH1, BRWD1, BTG3, C21orf58, C21orf91, C2CD2, CBR1, CBR3, CBS, CCT8, CFAP298, CFAP410, CHAF1B, CHODL, CLDN14, CLDN17, CLDN8, CLIC6, COL18A1, COL6A1, COL6A2, CRYAA, CRYZL1, CSTB, CXADR, CYYR1, DIP2A, DNAJC28, DNMT3L, DONSON, DOP1B, DSCAM, DYRK1A, EPCIP, ERG, ERVH48-1, ETS2, EVA1C, FAM3B, FTCD, GABPA, GART, GATD3, GET1, GRIK1, H2BC12L, HEMK2, HLCS, HMGN1, HSF2BP, HSPA13, HUNK, ICOSLG, IFNAR1, IFNAR2, IFNGR2, IGSF5, IL10RB, ITGB2, ITSN1, JAM2, KCNE1, KCNE2, KCNJ15, KCNJ6, KRTAP10-11, KRTAP10-12, KRTAP11-1, KRTAP13-1, KRTAP19-1, KRTAP19-3, KRTAP7-1, KRTAP8-1, LCA5L, LIPI, LOC102723996, LRRC3, LSS, LTN1, MAP3K7CL, MCM3AP, MIS18A, MORC3, MRAP, MRPL39, MRPS6, MX1, MX2, NCAM2, NDUFV3, NRIP1, OLIG1, OLIG2, PAXBP1, PCBP3, PCNT, PCP4, PDE9A, PDXK, PFKL, PIGP, PKNOX1, POFUT2, PRDM15, PRMT2, PSMG1, PTTG1IP, PWP2, RBM11, RCAN1, RIPK4, RIPPLY3, RRP1, RRP1B, RSPH1, RUNX1, RWDD2B, S100B, SAMSN1, SCAF4, SETD4, SH3BGR, SIK1, SIM2, SLC19A1, SLC37A1, SLC5A3, SLX9, SMIM11, SOD1, SON, SPATC1L, SUMO3, SYNJ1, TCP10L, TFF1, TFF2, TFF3, TIAM1, TMEM50B, TMPRSS15, TMPRSS2, TMPRSS3, TPTE, TRAPPC10, TRPM2, TSPEAR, TTC3, U2AF1, UBASH3A, UBE2G2, UMODL1, URB1, USP16, USP25, VPS26C, WDR4, YBEY, ZBTB21

Column: Table_9.XLSX-Foglio1-Unnamed_9
Caption: most of the dysregulated genes on Hsa21 reflect the 3:2 expected ratio (Supplementary Table **S9**)  Click here for additional data file
Genes (210): ABCG1, ADAMTS1, ADAMTS5, ADARB1, AGPAT3, AIRE, APP, ATP5PF, ATP5PO, B3GALT5, BACE2, BACH1, BRWD1, BTG3, C21orf58, C21orf91, C2CD2, CBR1, CBR3, CBS, CCT8, CFAP298, CFAP410, CHAF1B, CHODL, CLDN14, CLDN17, CLDN8, CLIC6, COL18A1, COL6A1, COL6A2, CRYAA, CRYZL1, CSTB, CXADR, CYYR1, DIP2A, DNAJC28, DNMT3L, DONSON, DOP1B, DSCAM, DYRK1A, EPCIP, ERG, ERVH48-1, ETS2, EVA1C, FAM3B, FTCD, GABPA, GART, GATD3, GET1, GRIK1, H2BC12L, HEMK2, HLCS, HMGN1, HSF2BP, HSPA13, HUNK, ICOSLG, IFNAR1, IFNAR2, IFNGR2, IGSF5, IL10RB, ITGB2, ITSN1, JAM2, KCNE1, KCNE2, KCNJ15, KCNJ6, KRTAP10-1, KRTAP10-10, KRTAP10-11, KRTAP10-12, KRTAP10-2, KRTAP10-3, KRTAP10-4, KRTAP10-5, KRTAP10-7, KRTAP10-8, KRTAP10-9, KRTAP11-1, KRTAP12-1, KRTAP12-2, KRTAP12-3, KRTAP12-4, KRTAP13-1, KRTAP13-2, KRTAP13-3, KRTAP13-4, KRTAP15-1, KRTAP19-1, KRTAP19-2, KRTAP19-3, KRTAP19-4, KRTAP19-5, KRTAP19-6, KRTAP19-7, KRTAP20-1, KRTAP20-2, KRTAP20-3, KRTAP20-4, KRTAP21-1, KRTAP21-2, KRTAP21-3, KRTAP22-1, KRTAP22-2, KRTAP23-1, KRTAP24-1, KRTAP25-1, KRTAP26-1, KRTAP27-1, KRTAP6-1, KRTAP6-2, KRTAP6-3, KRTAP7-1, KRTAP8-1, LCA5L, LIPI, LOC102723996, LRRC3, LSS, LTN1, MAP3K7CL, MCM3AP, MIS18A, MORC3, MRAP, MRPL39, MRPS6, MX1, MX2, NCAM2, NDUFV3, NRIP1, OLIG1, OLIG2, PAXBP1, PCBP3, PCNT, PCP4, PDE9A, PDXK, PFKL, PIGP, PKNOX1, POFUT2, POTED, PRDM15, PRMT2, PSMG1, PTTG1IP, PWP2, RBM11, RCAN1, RIPK4, RIPPLY3, RRP1, RRP1B, RSPH1, RUNX1, RWDD2B, S100B, SAMSN1, SCAF4, SETD4, SH3BGR, SIK1, SIM2, SLC19A1, SLC37A1, SLC5A3, SLX9, SMIM11, SOD1, SON, SPATC1L, SUMO3, SYNJ1, TCP10L, TFF1, TFF2, TFF3, TIAM1, TMEM50B, TMPRSS15, TMPRSS2, TMPRSS3, TPTE, TRAPPC10, TRPM2, TSPEAR, TTC3, U2AF1, UBASH3A, UBE2G2, UMODL1, URB1, USP16, USP25, VPS26C, WDR4, YBEY, ZBTB21

Column: Table_9.XLSX-Foglio1-Unnamed_12
Caption: most of the dysregulated genes on Hsa21 reflect the 3:2 expected ratio (Supplementary Table **S9**)  Click here for additional data file
Genes (124): ABCG1, ADAMTS1, ADAMTS5, ADARB1, AGPAT3, AIRE, APP, ATP5PF, BACE2, BACH1, BRWD1, BTG3, C21orf58, C21orf91, C2CD2, CBR1, CBR3, CBS, CCT8, CFAP298, CFAP410, CHAF1B, CHODL, CLDN14, CLIC6, COL18A1, COL6A1, COL6A2, CRYAA, CRYZL1, CYYR1, DIP2A, DONSON, DYRK1A, ERG, ETS2, EVA1C, FAM3B, GART, GATD3, GET1, HEMK2, HLCS, HMGN1, HSPA13, ICOSLG, IFNAR1, IFNGR2, IL10RB, ITGB2, ITSN1, JAM2, KRTAP11-1, KRTAP13-4, KRTAP19-1, KRTAP6-3, LCA5L, LSS, LTN1, MCM3AP, MIS18A, MORC3, MRPL39, MRPS6, MX1, MX2, NDUFV3, NRIP1, OLIG1, PAXBP1, PCBP3, PCNT, PDE9A, PDXK, PFKL, PIGP, PKNOX1, POFUT2, PRDM15, PRMT2, PSMG1, PTTG1IP, PWP2, RCAN1, RIPK4, RRP1, RRP1B, RSPH1, RUNX1, RWDD2B, S100B, SCAF4, SETD4, SH3BGR, SIK1, SLC19A1, SLC37A1, SLC5A3, SLX9, SMIM11, SOD1, SON, SPATC1L, SUMO3, TCP10L, TFF1, TFF2, TFF3, TIAM1, TMEM50B, TMPRSS2, TRAPPC10, TRPM2, TTC3, U2AF1, UBASH3A, UBE2G2, URB1, USP16, USP25, VPS26C, WDR4, YBEY, ZBTB21

Column: Table_9.XLSX-Foglio1-Unnamed_15
Caption: most of the dysregulated genes on Hsa21 reflect the 3:2 expected ratio (Supplementary Table **S9**)  Click here for additional data file
Genes (212): ABCG1, ADAMTS1, ADAMTS5, ADARB1, AGPAT3, AIRE, APP, ATP5PF, ATP5PO, B3GALT5, BACE2, BACH1, BRWD1, BTG3, C21orf58, C21orf91, C2CD2, CBR1, CBR3, CBS, CCT8, CFAP298, CFAP410, CHAF1B, CHODL, CLDN14, CLDN17, CLDN8, CLIC6, COL18A1, COL6A1, COL6A2, CRYAA, CRYZL1, CSTB, CXADR, CYYR1, DIP2A, DNAJC28, DNMT3L, DONSON, DOP1B, DSCAM, DYRK1A, EPCIP, ERG, ERVH48-1, ETS2, EVA1C, FAM3B, FTCD, GABPA, GART, GATD3, GET1, GRIK1, H2BC12L, HEMK2, HLCS, HMGN1, HSF2BP, HSPA13, HUNK, ICOSLG, IFNAR1, IFNAR2, IFNGR2, IGSF5, IL10RB, ITGB2, ITSN1, JAM2, KCNE1, KCNE2, KCNJ15, KCNJ6, KRTAP10-1, KRTAP10-10, KRTAP10-11, KRTAP10-12, KRTAP10-2, KRTAP10-3, KRTAP10-4, KRTAP10-5, KRTAP10-7, KRTAP10-8, KRTAP10-9, KRTAP11-1, KRTAP12-1, KRTAP12-2, KRTAP12-3, KRTAP12-4, KRTAP13-1, KRTAP13-2, KRTAP13-3, KRTAP13-4, KRTAP15-1, KRTAP19-1, KRTAP19-2, KRTAP19-3, KRTAP19-4, KRTAP19-5, KRTAP19-6, KRTAP19-7, KRTAP19-8, KRTAP20-1, KRTAP20-2, KRTAP20-3, KRTAP20-4, KRTAP21-1, KRTAP21-2, KRTAP21-3, KRTAP22-1, KRTAP22-2, KRTAP23-1, KRTAP24-1, KRTAP25-1, KRTAP26-1, KRTAP27-1, KRTAP6-1, KRTAP6-2, KRTAP6-3, KRTAP7-1, KRTAP8-1, LCA5L, LIPI, LOC102723996, LOC102724652, LRRC3, LSS, LTN1, MAP3K7CL, MCM3AP, MIS18A, MORC3, MRAP, MRPL39, MRPS6, MX1, MX2, NCAM2, NDUFV3, NRIP1, OLIG1, OLIG2, PAXBP1, PCBP3, PCNT, PCP4, PDE9A, PDXK, PFKL, PIGP, PKNOX1, POFUT2, POTED, PRDM15, PRMT2, PSMG1, PTTG1IP, PWP2, RBM11, RCAN1, RIPK4, RIPPLY3, RRP1, RRP1B, RSPH1, RUNX1, RWDD2B, S100B, SAMSN1, SCAF4, SETD4, SH3BGR, SIK1, SIM2, SLC19A1, SLC37A1, SLC5A3, SLX9, SMIM11, SOD1, SON, SPATC1L, SUMO3, SYNJ1, TCP10L, TFF1, TFF2, TFF3, TIAM1, TMEM50B, TMPRSS15, TMPRSS2, TMPRSS3, TPTE, TRAPPC10, TRPM2, TSPEAR, TTC3, U2AF1, UBASH3A, UBE2G2, UMODL1, URB1, USP16, USP25, VPS26C, WDR4, YBEY, ZBTB21

Column: Table_13.XLSX-1_30-Unnamed_5
Caption: over- and under-expressed genes resulted following exclusion of all the EST clusters (Supplementary Table **S13**)  Click here for additional data file
Genes (84): ADAMTS1, AGPAT3, APP, ATP5PO, B3GALT5, BACE2, BACH1, BTG3, C21orf91, CBS, CCT8, CFAP298, COL18A1, CRYAA, CRYZL1, CSTB, CXADR, CYYR1, DNMT3L, DONSON, DYRK1A, ERVH48-1, ETS2, FTCD, GABPA, GART, GATD3, HSPA13, IGSF5, ITSN1, KRTAP10-1, KRTAP10-10, KRTAP10-11, KRTAP10-12, KRTAP10-3, KRTAP10-5, KRTAP10-8, KRTAP10-9, KRTAP12-1, KRTAP12-2, KRTAP12-3, KRTAP12-4, KRTAP23-1, KRTAP6-1, LSS, LTN1, MCM3AP, MIS18A, MRPL39, NDUFV3, NRIP1, OLIG2, PCNT, PDE9A, PFKL, PRMT2, PSMG1, PWP2, RIPPLY3, RRP1, RRP1B, S100B, SAMSN1, SCAF4, SETD4, SH3BGR, SIK1, SLC19A1, SLC37A1, SLC5A3, SLX9, SON, SPATC1L, TFF1, TFF3, TIAM1, TMEM50B, TMPRSS2, TRAPPC10, U2AF1, UBE2G2, URB1, USP16, USP25

Column: Table_12.XLSX-1_30-Unnamed_5
Caption: over- and under-expressed genes resulted following exclusion of all the EST clusters (Supplementary Table **S12**)  Click here for additional data file
Genes (1055): A2M, AASS, ABCA2, ABCD4, ABCG2, ABHD12B, ABHD17A, ACAP3, ACAT2, ACBD7, ACTA1, ACTC1, ACVR2B, ADAMTS1, ADAMTS16, ADAMTS19, ADCY2, ADCY4, ADGRA3, ADGRG1, ADM5, ADRA2C, ADRB2, AFDN, AFP, AGPAT3, AGRN, AGT, AHSG, AKAP1, AKAP12, AKIRIN1, ALAS1, ALDH16A1, AMELX, AMER2, AMH, ANAPC11, ANLN, ANO3, ANOS1, ANXA3, AP1M2, APBB2, APELA, APLNR, APOA2, APOBEC3D, APOC3, APOD, APOE, APOLD1, APOM, APP, AQP1, AQP4, ARG1, ARHGAP28, ARHGAP29, ARHGAP8, ARHGEF16, ARMCX5-GPRASP2, ARRDC4, ARSL, ARX, ASB16, ASB5, ASL, ASPHD1, ATAD3B, ATCAY, ATP12A, ATP13A5, ATP5PO, AZU1, B3GALT5, B3GNT5, B3GNT7, B4GALT2, BACE2, BACH1, BAHD1, BARHL1, BBS9, BCAS2, BCL9L, BEND3, BLOC1S2, BLOC1S3, BLTP2, BMP2, BMP4, BOLA2B, BPI, BPTF, BTG3, BUB1B, BZW1, C10orf95, C1QA, C1QB, C1QL1, C21orf91, C2CD4D, C2orf80, C2orf92, C3, C4A, C4BPB, CA12, CACNA2D2, CACNG8, CALB1, CAMK2N2, CAMP, CAMSAP3, CAPG, CASKIN2, CATIP, CAV2, CBS, CBX1, CBX3, CCAR1, CCDC137, CCDC157, CCDC3, CCDC88B, CCER2, CCL14, CCL19, CCNB1, CCNJ, CCT4, CCT5, CCT8, CCZ1B, CD163, CD163L1, CD200, CD24, CD9, CDA, CDC6, CDH24, CDH3, CDKN1C, CDS1, CDYL, CEACAM19, CEACAM6, CEACAM8, CECR2, CELF5, CENPH, CENPU, CER1, CFAP298, CFHR1, CGB3, CHAF1A, CHCHD1, CHI3L2, CHID1, CHML, CHMP4C, CHRAC1, CHRND, CHST2, CHTF8, CIMAP1D, CIMIP2C, CLC, CLDN10, CLDN4, CLDN5, CLDN6, CLDN7, CLEC14A, CLEC4G, CLU, CNIH2, CNTNAP2, COA6, COBLL1, COL13A1, COL17A1, COL18A1, COL21A1, COL2A1, COL9A3, COLEC12, CORO6, COXFA4L3, CPT1B, CRHBP, CRIP3, CRIPTO, CRISP3, CRISPLD1, CRYAA, CRYAB, CRYZL1, CSDE1, CSRNP3, CST2, CST4, CSTB, CTAGE9, CTBP2, CTNNB1, CTSV, CTSW, CX3CR1, CXADR, CXCL5, CYCS, CYP1A2, CYP26B1, CYP2F1, CYP4A22, CYP51A1, CYYR1, DACH1, DAXX, DBF4, DCAF6, DCLK2, DCPH1, DCX, DDAH2, DDR1, DDX3Y, DEFA1, DEFA4, DEFB115, DEPDC1, DGAT2L6, DGKD, DHRS13, DIO2, DKK1, DKK4, DLK1, DLL3, DLX1, DNAAF9, DNAJC2, DNAJC25-GNG10, DNER, DNMBP, DNMT3A, DNMT3L, DONSON, DPPA2, DPYS, DROSHA, DSC2, DSP, DUT, DVL1, DYNC1I2, DYRK1A, ECI1, EDNRB, EFHD1, EFNA1, EFNA2, EFNA5, EGFL8, EHMT1, EIF4E, EIF4EBP1, EIF5A, ELAC2, ELAVL2, EMC10, EMP2, ENAH, EOGT, EOMES, EPB41L4B, EPHA2, EPHX1, ERBB3, ERLIN1, ERRFI1, ERVH48-1, ESF1, ESRP1, ESRP2, ETHE1, ETNPPL, ETS2, ETV1, EXOC3L2, F11R, FABP5, FABP7, FADS2, FAM107A, FAM124A, FAM169A, FAM171B, FAM20A, FAM229B, FANCA, FBLIM1, FBXL16, FBXL19, FBXO27, FBXO45, FDCSP, FDPS, FDXR, FERMT1, FEZF2, FGD4, FGF13, FGF19, FGF4, FGFBP2, FGFBP3, FGFR1, FGFR2, FHDC1, FIGN, FKBP10, FLRT3, FOXB2, FOXC2, FOXD4L6, FOXG1, FOXH1, FOXI2, FPGS, FRMD1, FRZB, FSTL5, FTCD, FTSJ3, FUS, FXN, FZD5, GABPA, GABRB3, GADD45GIP1, GAGE10, GAL, GALNT17, GALNT7, GARIN2, GART, GATA6, GATD3, GBP6, GCC2, GCNT2, GCOM1, GCSH, GDF3, GDF7, GDNF, GET3, GFUS, GGN, GINS1, GLB1L3, GLIPR1L1, GLIS2, GLUL, GMPR, GNG10, GNG13, GNG4, GNRH2, GOLGA6C, GOLGA8S, GOLGA8T, GPBAR1, GPD2, GPIHBP1, GPR143, GPR150, GPR176, GPR27, GPR37, GPRC5A, GPRC5B, GPX6, GRP, GSK3A, GSN, GTF2H2, GTF2I, GTF3C6, GULP1, GZMH, H1-3, H1-4, H2AC19, H2AX, H4C11, HACD3, HAMP, HAND1, HAS2, HAUS1, HAUS6, HBA2, HBD, HBG1, HBG2, HDGFL3, HGH1, HMGA2, HMGB3, HMGN3, HNRNPA1, HNRNPF, HOXA9, HOXC10, HPGD, HPN, HS6ST2, HSD17B2, HSD17B6, HSPA13, HSPA2, HTATSF1, HTRA3, HYAL2, HYCC1, ID1, IDH1, IFI27, IFITM1, IGDCC3, IGF1R, IGF2, IGF2BP1, IGFBPL1, IGSF21, IGSF5, IL27, IL34, IMPACT, INPP5F, IQCJ-SCHIP1, IQCN, ISLR, ISYNA1, ITGA6, ITGA7, ITGB1BP2, ITSN1, JAKMIP3, JPT1, JPT2, JUP, KANK1, KAT7, KCNJ11, KDR, KIAA1143, KIAA1549, KIF26A, KIF4B, KIF9, KISS1, KLHDC8A, KLHL23, KLHL30, KLK9, KLRG2, KRT18, KRT33B, KRT34, KRT6C, KRT8, KRT81, KRTAP1-3, KRTAP1-5, KRTAP10-1, KRTAP10-10, KRTAP10-11, KRTAP10-12, KRTAP10-3, KRTAP10-5, KRTAP10-8, KRTAP10-9, KRTAP12-1, KRTAP12-2, KRTAP12-3, KRTAP12-4, KRTAP23-1, KRTAP5-1, KRTAP5-2, KRTAP5-7, KRTAP6-1, KRTAP9-3, L1CAM, L1TD1, LAPTM4B, LARGE2, LARP1, LBX2, LCE1A, LCE1D, LCE2D, LCE3A, LCE3B, LCE3E, LCN2, LDB1, LEFTY1, LEFTY2, LGALS9C, LGALSL, LHB, LHX1, LHX2, LHX9, LIN28A, LKAAEAR1, LLGL2, LNP1, LONRF1, LPCAT1, LRAT, LRCOL1, LRP4, LRRC4, LRRC40, LRRC8A, LSM6, LSR, LSS, LTC4S, LTF, LTN1, LY6D, MAB21L1, MAGED4B, MAMDC4, MANSC1, MAP1LC3B2, MAP2, MAP2K7, MAP6, MARCO, MARK1, MARVELD1, MATCAP1, MC1R, MCM3AP, MCM4, MCMBP, MDFI, MDN1, MEI4, MEN1, MET, METTL2A, MEX3D, MFAP3L, MFAP5, MFSD2B, MGP, MGST1, MICALL2, MICOS10, MIS18A, MIXL1, MKX, MMP3, MMP8, MMP9, MPG, MPO, MPPED2, MPV17L2, MRGPRE, MROH6, MRPL27, MRPL28, MRPL39, MRPL47, MRPS34, MRS2, MS4A3, MSH2, MSX2, MT1B, MT1H, MT1HL1, MTF2, MTG1, MTHFD1, MTUS1, MUC19, MUC5B, MYBL1, MYBL2, MYCBP, MYEF2, MYH3, MYL4, MYL7, MYPN, NAA40, NACA2, NALF1, NANOG, NASP, NATD1, NBPF19, NCCRP1, NDRG2, NDUFS6, NDUFV3, NECTIN1, NECTIN2, NEK4, NES, NEU4, NEUROG3, NHERF2, NHLH1, NKAIN3, NKAIN4, NKX2-8, NLK, NLRP12, NLRP7, NMRK2, NMU, NMUR1, NNAT, NOB1, NODAL, NOLC1, NOMO1, NPB, NPBWR1, NPHS2, NPM1, NPPB, NR2E1, NR2F1, NR6A1, NRARP, NRIP1, NRN1L, NTS, NUDT10, NUDT15, NUFIP1, NUS1, NUTF2, OBSL1, ODAD1, OLIG2, OR10G7, OR10G8, OR1N1, OR2A14, OR2T5, OR4N2, OR52B2, OR52R1, OR5H1, OR6C4, OSBP2, OTX2, PAFAH1B2, PAIP2B, PALM3, PARD3, PARD6B, PATZ1, PAX4, PAX6, PBX1, PCBP4, PCDH1, PCDHA1, PCDHA11, PCDHA12, PCDHA6, PCDHB5, PCDHGA8, PCDHGB3, PCNT, PCSK9, PDAP1, PDE9A, PDF, PDIA4, PDK4, PEAK3, PEG10, PF4V1, PFDN4, PFKL, PGLYRP1, PGM5, PGP, PHC1, PHF6, PHLPP1, PKDCC, PKIB, PKMYT1, PKP2, PLAAT5, PLCB3, PLEKHG5, PLEKHJ1, PLPP2, PLPPR4, PLXNB1, PMEL, PMP2, PNPLA3, PNPLA5, PODXL, POLD2, POLR1G, POLR2L, POTEE, POU3F2, POU3F3, POU4F2, POU5F1, PPID, PPP1R3B, PPP2CB, PPP5C, PRAC1, PRAMEF14, PRDM14, PRIMA1, PRKAR2B, PRMT2, PROSER2, PRPF40B, PRR21, PRR5-ARHGAP8, PRR7, PRRT2, PRSS1, PRSS22, PRSS36, PRSS56, PRSS57, PRSS8, PRTG, PSD2, PSG8, PSMA2, PSMA7, PSMD11, PSMG1, PTCH1, PTGS2, PTH2, PTMA, PTN, PTPRZ1, PWP2, PXN, QSER1, RAB11B, RAB17, RAB20, RAB34, RAB3B, RAMP1, RANGRF, RAP2B, RARRES2, RASA4B, RASEF, RASGEF1A, RASGRP2, RASL10B, RBM19, RECQL4, RETN, RFC2, RFLNB, RFX1, RGPD4, RGPD5, RGS5, RHBDL1, RHOV, RIMBP3C, RIPPLY3, RLIM, RNASE13, RNASE2, RNASE3, ROBO1, RPL10, RPL14, RPL36A, RPL37, RPS7, RRM2, RRP1, RRP1B, RSF1, RSKR, RTKN2, S100B, S100P, S1PR5, SAA1, SALL1, SAMD5, SAMSN1, SCAF4, SCGB3A2, SCHIP1, SCNN1A, SCRIB, SCRT2, SELENOP, SEMA5B, SEMA6A, SENP3, SEPTIN10, SERF1A, SERINC5, SERPINB2, SERPINB7, SERPINB9, SETD4, SFRP2, SH3BGR, SHD, SHISA2, SHISA9, SHLD2, SIK1, SIPA1L2, SKOR1, SLC16A1, SLC16A14, SLC19A1, SLC24A3, SLC25A24, SLC25A33, SLC25A34, SLC26A11, SLC27A4, SLC2A14, SLC34A3, SLC37A1, SLC38A11, SLC39A10, SLC39A7, SLC3A2, SLC52A3, SLC5A3, SLC6A18, SLC6A6, SLC6A8, SLC7A3, SLCO2A1, SLCO4A1, SLCO4C1, SLITRK4, SLX1B, SLX9, SMC4, SMIM10L2A, SMN2, SNRNP200, SNRPD3, SNURF, SNX15, SOCS3, SON, SORD, SOWAHD, SOX1, SOX10, SOX11, SOX12, SOX17, SOX3, SOX4, SP5, SPAG5, SPATA33, SPATC1L, SPIN1, SPIN2A, SPINT1, SPINT2, SPMAP2, SPMIP5, SPNS2, SPP1, SPRR4, SRSF7, SRY, SSRP1, SSX7, ST8SIA2, STAC2, STEAP1B, STMN1, SUCO, SUMO1, SYNGAP1, SYPL2, TAMALIN, TARP, TAS1R3, TCAP, TCEAL6, TCIM, TCN1, TCOF1, TDRD10, TDRP, TEAD4, TEK, TENT5B, TERF1, TET1, TFF1, TFF3, TH, THAP4, THBD, THSD7A, TIAM1, TIMM50, TJP2, TM4SF1, TMA16, TMC3, TMEFF1, TMEFF2, TMEM130, TMEM178B, TMEM191B, TMEM200B, TMEM201, TMEM278, TMEM50B, TMEM88, TMPRSS2, TMPRSS4, TNFRSF6B, TNFSF18, TNNC1, TNNI1, TNNT1, TONSL, TOP1, TOX3, TPM4, TRABD2B, TRAF4, TRAPPC10, TRIM14, TRIM71, TSLIG3B, TSPAN13, TSPAN6, TTR, TUB, TUBA3E, TUBB1, TUBB2A, TUBB6, TUNAR, U2AF1, UACA, UBE2D1, UBE2D2, UBE2E3, UBE2G2, UBE2S, UBE2V1, UMPS, UNC119B, UNCX, UQCR10, URB1, USP1, USP16, USP22, USP25, USP32, UTF1, UTP20, UTP3, VANGL1, VASP, VDAC2, VRTN, VSIG10L, VWF, WDR5, WEE1, WFDC2, WIPF3, WNT3, WNT3A, WWC2, XCL1, XCL2, XIRP1, XRN2, YJEFN3, YKT6, ZAR1L, ZFP42, ZFR2, ZFTA, ZFYVE28, ZIC5, ZMYND8, ZNF195, ZNF268, ZNF284, ZNF286A, ZNF43, ZNF440, ZNF48, ZNF521, ZNF532, ZNF536, ZNF552, ZNF625, ZNF678, ZNF683, ZNF708, ZNF711, ZNF713, ZNF728, ZNF90, ZNF92, ZNG1B, ZNRD2, ZNRF1, ZSWIM9, ZWINT

Column: Table_12.XLSX-0_76-Unnamed_5
Caption: over- and under-expressed genes resulted following exclusion of all the EST clusters (Supplementary Table **S12**)  Click here for additional data file
Genes (1049): A4GALT, AARS1, ABCA1, ABCA10, ABCA6, ABCA9, ABCB9, ABCC8, ABHD17C, ABI3BP, ABRAXAS1, ACAD11, ACAD9, ACADVL, ACKR3, ACTA2, ACTG2, ACTN2, ACVR1, ADA, ADAM12, ADAMDEC1, ADAMTS2, ADGRG6, ADGRG7, ADGRL4, ADH1A, ADH1B, ADM, AFAP1, AGTR1, AHR, AHRR, AICDA, AIG1, AKR1C2, AKR1C3, AKR1C4, AKTIP, ALDH1L2, ALDOC, ALKBH5, ALPK2, ALPP, ALS2, ALX3, AMOT, ANGPTL2, ANKDD1A, ANKRD29, ANKRD30B, ANKRD33, ANKRD37, ANO4, ANTXR2, AP3M2, APBA2, APBB1IP, APCDD1, APCDD1L, APOBEC3B, APPL2, AQP3, AQP9, ARB2A, ARHGAP21, ARHGAP4, ARHGEF2, ARHGEF3, ARID5B, ARL16, ARL2, ARL4C, ARL8B, ARNT2, ARPP21, ARSJ, ASB2, ASPN, ATP10D, ATP1B1, ATP23, ATP2B2, ATP6V0D1, ATP6V0E2, ATP6V1B2, ATP8A2, ATP8B4, ATRNL1, ATXN1, ATXN2, B2M, B3GALT2, BANK1, BASP1, BCKDK, BCL2L10, BEND6, BGN, BHLHE22, BICC1, BIRC3, BLNK, BLZF1, BMPER, BNC2, BPHL, BRINP2, BSN, BST2, BTAF1, BTBD2, BTBD8, BTG1, BTG2, C11orf96, C14orf93, C15orf61, C16orf54, C1QTNF7, C1QTNF9, C1R, C1S, C1orf115, C5orf52, CAB39, CABP1, CACNB3, CACNG3, CALCOCO1, CALM3, CAMK2A, CAMK2B, CAMK2N1, CAMKV, CAP2, CARD8, CARF, CATSPER2, CAVIN1, CBX6, CBX7, CCDC106, CCDC110, CCDC125, CCDC80, CCDC89, CCDC92, CCK, CCL18, CCL22, CCL25, CCL4, CCL8, CCM2, CCN4, CCNI, CCPG1, CCR6, CCR7, CCR9, CD1A, CD1B, CD1C, CD1E, CD226, CD248, CD28, CD37, CD38, CD3G, CD4, CD52, CD58, CD70, CD72, CD79A, CD79B, CD80, CD84, CD96, CD99L2, CDH11, CDH18, CDKN2A, CDKN2B, CDKN2C, CDR2, CEMIP, CEP20, CERCAM, CETP, CFAP418, CFB, CFI, CFLAR, CH25H, CHCHD2, CHD5, CHGA, CHGB, CHI3L1, CHN1, CHSY3, CHURC1, CKAP2, CKMT1B, CLCA2, CLDN11, CLDN23, CLEC16A, CLEC17A, CLEC3B, CLEC4C, CLEC7A, CLIC2, CLIP3, CLIP4, CLK4, CLNK, CNST, COL10A1, COL11A1, COL12A1, COL15A1, COL16A1, COL1A1, COL1A2, COL3A1, COL5A1, COL5A2, COL5A3, COL6A3, COMMD3, COPS7A, COQ10B, COQ5, CORIN, COX6A2, CPA3, CPA4, CPB1, CPQ, CREB1, CREB3L1, CREB3L2, CREBRF, CRISPLD2, CRTAM, CRYZ, CSK, CT45A3, CT45A5, CTCFL, CTDSP2, CTHRC1, CTSK, CWF19L1, CX3CL1, CXCL10, CXCL12, CXCL13, CXCL8, CXCR4, CYB561A3, CYBRD1, CYP2U1, CYP46A1, DAB2, DAPP1, DAZAP2, DBNL, DCAF4L1, DCN, DDIT3, DDR2, DDTL, DDX51, DDX53, DDX55, DEFA3, DEFB116, DHRS3, DIP2B, DIPK1A, DKK2, DLGAP2, DLST, DMC1, DNASE1L3, DNM1, DPP4, DPYD, DPYSL2, DUSP1, DUSP19, DUSP3, DUX4, EBF1, EBI3, ECM2, ECT2L, EDEM1, EDIL3, EEF1A2, EFEMP1, EFEMP2, EFR3A, EGFL6, EGR1, EGR2, EHBP1, EHD2, EIF2AK1, ELF1, EMILIN1, EN1, ENC1, ENO2, ENPP2, EPAS1, EPGN, EPHB6, EPN1, ERAP2, ERCC5, EVL, F2R, FAF2, FAHD2B, FAM120B, FAM185A, FAM3A, FAP, FARSB, FASLG, FBLN1, FBLN2, FBLN5, FBLN7, FBN1, FBN2, FBXL2, FBXO47, FCAR, FCER2, FCGRT, FCMR, FCRL1, FCRL2, FCRL3, FCRL5, FCRLA, FFAR2, FGF7, FHIT, FHL2, FHL3, FIBIN, FILIP1L, FKBP14, FKBP9, FKTN, FLOT2, FLRT2, FMO3, FMOD, FNBP4, FNDC1, FNDC3B, FOLR3, FOXC1, FOXD1, FOXF2, FOXL2NB, FRG2C, FRK, FSCN1, FTHL17, FXYD2, FXYD6, GABBR2, GABRA1, GABRR1, GAD2, GALK1, GAPT, GARRE1, GAS1, GASK1B, GBA1, GDF15, GDI1, GFRA1, GJB6, GJC1, GLDN, GLIPR2, GLS, GNS, GOLGA3, GOLGA8B, GOLIM4, GPER1, GPNMB, GPR139, GRAMD1B, GREM1, GRIA2, GRID2IP, GRK5, GRPR, GSTT2, GSTT2B, GTPBP6, GTSF1, GUCY1A1, GZMK, H2BC11, H2BC18, H2BC3, H3C1, H3C13, H3C14, H3C15, H3C3, H4C13, H4C2, HAPLN1, HAVCR2, HCFC1, HDAC1, HEG1, HERPUD1, HES3, HIGD1C, HIVEP2, HLA-A, HLA-DMA, HLA-DMB, HLA-DOB, HLA-DPA1, HLA-DPB1, HLA-DQA1, HLA-DQA2, HLA-DQB1, HLA-E, HLA-F, HLF, HMCN1, HNF4G, HOXB5, HOXB8, HOXC8, HOXD8, HPCA, HS2ST1, HS3ST2, HTR2A, HTR2B, HTRA1, ICAM3, IFI16, IFI44, IFIH1, IFITM5, IFNA2, IFNA5, IFTAP, IGFBP4, IGFBP5, IGFBP7, IGH, IGK, IGLL1, IGLL5, IKBKG, IL17RB, IL18R1, IL1A, IL1B, IL1R1, IL20, IL2RG, IL6, IL6ST, IL7, INAFM1, INHBA, INSIG2, INTS3, INTS6, IPCEF1, IQSEC1, IRAK2, IRF8, IRF9, IRX3, IRX5, ISCU, ISG20, IST1, ITGA11, ITGA4, ITGA5, ITGAV, ITGBL1, ITIH5, JAG1, JAZF1, JCHAIN, KANSL3, KBTBD11, KBTBD13, KCNE4, KCNH6, KCNJ4, KCNK2, KCNS1, KCTD21, KIAA0513, KIFAP3, KLRF1, KRT1, KRT15, KRT5, KRT6A, KRTAP15-1, KRTAP20-1, LAIR1, LAMA4, LAMC1, LAMP2, LDB2, LEF1, LGALS14, LILRB1, LILRB3, LIN54, LMCD1, LMO3, LMOD1, LMOD3, LOC102724652, LOC728392, LOX, LOXL2, LOXL4, LPP, LRRC17, LRRC32, LRRTM2, LTA, LTBP2, LTBR, LUM, LURAP1L, LXN, LY96, MAB21L3, MACROD2, MAL, MAMLD1, MAN2B2, MAP1A, MAP3K8, MAP4K2, MAP7D2, MARF1, MASP1, MBNL2, MCCC1, MCM8, MCMDC2, MCOLN2, MEF2C, METTL24, MFAP4, MFGE8, MICAL2, MIER1, MIX23, MKRN2, MMP2, MMP7, MON2, MPP1, MS4A1, MS4A7, MSH3, MT1A, MT3, MTCP1, MXD4, MYB, MYH4, MYH9, MYL2, MYO5C, MYT1L, MZB1, NABP1, NBL1, NCALD, NCAM2, NCF1, NCOA7, NCOR2, NDRG3, NECAP2, NEFH, NEFL, NELL1, NEURL3, NEUROD6, NEUROG2, NEXN, NFIX, NFKB1, NFKBIA, NGF, NIBAN1, NIBAN3, NNMT, NOX4, NPTX2, NR3C1, NRBP2, NRGN, NRN1, NRP1, NSMF, NTF3, NTM, NTNG1, NUAK1, NUBPL, NUCB1, NUDCD3, NUMB, NUPR1, OGA, OGN, OLFM1, OLFML1, OLFML2B, OLR1, OMD, OR13C2, OR52E8, OR5H6, OR8G5, OR8H3, ORC3, OSBP, OSBPL5, OSMR, OSR2, OXR1, P2RY10, PABPN1L, PANX3, PAPPA, PARP1, PARP14, PATL1, PCDH18, PCID2, PCOLCE, PCP4, PCSK1, PCSK2, PDCD4, PDCD7, PDE2A, PDE4C, PDE7B, PDGFD, PDGFRA, PDGFRB, PEG3, PEX11B, PFKFB4, PHACTR1, PHF24, PHYHIP, PIGR, PIGT, PIGZ, PIK3IP1, PINK1, PITX1, PJA2, PLA1A, PLA2G4C, PLAC9, PLAT, PLCB1, PLEK, PLOD1, PLOD3, PLPP4, PLSCR4, PLXDC1, PMM2, PMPCB, PNOC, PNPO, PODN, POLE3, POLK, POM121C, POSTN, PPA2, PPARG, PPFIBP2, PPIAL4A, PPIC, PPP1R3C, PPP2R1A, PPP3CB, PPP3R1, PRDM8, PRICKLE2, PRKAR1B, PRMT6, PRRT3, PRRX2, PRSS12, PRSS16, PRSS23, PRSS3, PRTFDC1, PSG3, PSG4, PSG9, PSMB10, PTGFR, PTGIS, PTHLH, PTK7, PURB, PVALB, PYROXD1, QRFPR, QSOX1, RAB3A, RAB3IP, RAB5B, RAB6B, RAI14, RAP1GAP, RAPGEF6, RARRES1, RASGRP1, RASGRP3, RASSF6, RBFOX1, RBIS, RBM22, RBM23, RCAN2, RCN3, RCOR3, RCSD1, REEP1, REEP5, RERG, RFTN1, RFTN2, RGL1, RGPD6, RGS13, RGS4, RGS7, RHOJ, RIC1, RILPL1, RIMS2, RIMS3, RING1, RNF222, RNGTT, ROCK2, RPH3A, RPL10L, RPS6KB1, RPUSD4, RTTN, RUBCNL, RUNDC3A, RUNX2, RUSF1, RWDD4, SAMD9, SAMD9L, SATB1, SATB2, SBSN, SCG2, SCRG1, SCYL1, SDC2, SEC24D, SEL1L3, SELL, SEMA3E, SEMA5A, SEPTIN9, SERPINE1, SERPINF1, SERPING1, SGCD, SGCE, SGK1, SGMS2, SGSH, SH2D1A, SH2D1B, SH3BP4, SH3D19, SH3GLB2, SH3PXD2A, SH3TC1, SHISA5, SHROOM4, SIGLEC10, SIRPA, SIT1, SLA, SLAMF1, SLAMF6, SLAMF7, SLC12A5, SLC14A1, SLC17A7, SLC25A12, SLC25A23, SLC25A51, SLC2A10, SLC2A5, SLC30A7, SLC35B2, SLC35B3, SLC35E2B, SLC41A2, SLC44A4, SLC47A1, SLC8B1, SLC9C1, SLFN11, SLFN5, SLIT3, SLMAP, SMAP2, SMIM14, SMPD3, SMPDL3A, SNAI2, SNAP25, SNAP91, SNX17, SNX31, SPANXN5, SPARC, SPATA22, SPDYE6, SPECC1L, SPHK2, SPIRE1, SPOCK1, SPOCK2, SPRR2B, SPTY2D1, SQSTM1, SRPX, SRPX2, SSPN, SSU72, ST6GALNAC6, STAG3, STARD4, STAT2, STAT4, STAT5A, STC2, STK11IP, STK3, STK4, STUM, STX1A, STXBP1, STXBP5, SULT1E1, SULT4A1, SUMF1, SUMF2, SUN2, SV2B, SVEP1, SYBU, SYNC, SYNPO2, SYT1, SYT10, SYT11, SYTL5, TACC1, TAF1L, TAGLN3, TAS2R46, TBATA, TBC1D10C, TBX15, TCAF1, TCEA3, TCEAL2, TCF21, TCTN1, TDRD1, TENM2, TENM4, TENT2, TENT5A, TENT5C, TENT5D, TEX29, TGFBI, TGFBR3L, THBS2, THBS3, THRA, TICAM2, TIGIT, TIMD4, TIMP1, TLCD5, TLL1, TLR10, TLR7, TM4SF20, TM9SF4, TMED3, TMEM106A, TMEM119, TMEM131, TMEM140, TMEM145, TMEM151B, TMEM171, TMEM26, TMEM267, TMEM268, TMEM35B, TMEM52B, TMPRSS11A, TMX3, TNC, TNF, TNFAIP6, TNFRSF11B, TNFRSF13B, TNFRSF14, TNFRSF1A, TNFSF4, TNIP1, TNR, TOGARAM1, TOM1, TOP3B, TOX2, TPM2, TPP1, TPSG1, TPST1, TRABD, TRAT1, TRIB3, TRIL, TRIM22, TRIM32, TRIM4, TRIM49C, TRIML1, TRMT13, TSPYL5, TTC31, TTF2, TVP23C-CDRT4, TWIST1, TXK, TXLNA, TXNIP, TYW1B, UBE2J1, UBE2Q2, UBTFL1, UBXN1, ULBP1, ULBP2, USP38, VAMP5, VASN, VCAM1, VGLL3, VNN1, VPS36, VPS52, VSIR, VSNL1, WBP2, WNT2, WNT5A, WNT6, XAF1, XKR9, XPNPEP3, XTBD1, ZBTB38, ZC3H12C, ZC3H12D, ZCCHC7, ZDHHC20, ZDHHC8, ZFAND2B, ZFP3, ZNF14, ZNF148, ZNF239, ZNF248, ZNF277, ZNF285, ZNF358, ZNF365, ZNF394, ZNF454, ZNF483, ZNF486, ZNF534, ZNF549, ZNF558, ZNF560, ZNF586, ZNF615, ZNF662, ZNF674, ZNF680, ZNF726, ZNF737
